Paper: PMC5341940
Gene lists read by software from the paper's tables and supplementary files (Rummagene). Names were converted to human gene symbols, whatever the organism studied; row order is not kept.

Column: oncotarget-07-72733-s004.xlsx-Sheet1-Unnamed_3
Caption: 4, PTPN11 (n = 7), and CREBBP (n = 3) (Figure 4, Figure S8, **Table S3**)
Genes (5): CREBBP FLT3 KRAS NRAS PTPN11

Column: oncotarget-07-72733-s002.xlsx-Sheet1-Table_S1_List_of_genes_included_in_the_UCSF500_Cancer_Gene_Panel
Caption: Deep-sequencing of 538 cancer-relevant genes (**Table S1**)
Genes (79): ABCB1 ABL1 ABL2 ACVR1 ACVR1B ACVR2A AJUBA AKT1 AKT2 AKT3 ALDH7A1 ALK AMER1 APC APOBEC3G AR ARAF ARFRP1 ARHGAP35 ASH2L ATF1 ATM ATR ATXN1 AURKA AURKB AXIN1 AXIN2 AXL BARD1 BCL10 BCL11B BCL2 BCL2A1 BCL2L12 BCL2L2 BCL6 MYH9 NAV3 NBN NF1 NF2 NFE2L2 NFE2L3 NFKBIA NFKBIE NKX2-1 NOTCH1 NOTCH2 NOTCH3 NOTCH4 NPM1 NRAS NT5C2 NTRK1 NTRK2 NTRK3 NUP93 NUP98 NUTM1 OR5L1 PAK3 PALB2 PAX3 PAX5 PAX8 PCBP1 PDCD1LG2 PDGFB PDGFRA PDGFRB PDK1 PDPK1 PDS5B PHF6 PHLPP2 PIK3CA PIK3CG PIK3R1

Column: oncotarget-07-72733-s002.xlsx-Sheet1-Unnamed_1
Caption: Deep-sequencing of 538 cancer-relevant genes (**Table S1**)
Genes (87): B4GALT3 BIRC3 BLM BRAF BRCA1 BRCA2 BRIP1 BTK CALR CARD11 CBFB CBL CCND1 CCND2 CCND3 CCNE1 CD163L1 CD274 CD79A CD79B CDC42 CDC73 CDH1 CDH2 CDH20 CDH4 CDH5 CDK12 CDK4 CDK6 CDK8 CDKN1A CDKN1B CDKN2A CDKN2B CDKN2C CEBPA CHEK1 CHEK2 CIC CKS1B PIK3R2 PIM1 PKHD1 PLCG1 PLCH2 PMS2 POLD1 POLE POLQ POT1 POU3F2 PPM1D PPP2R1A PPP6C PRDM1 PRKACA PRKAR1A PRKCA PRKDC PRSS1 PRX PTCH1 PTCH2 PTEN PTK2B PTPN1 PTPN11 PTPRD PTPRK PTPRT PYDC2 RAC1 RAC2 RAD21 RAD50 RAD51 RAD51C RAD51D RAF1 RARA RASA1 RB1 RBM10 REL RELA RET

Column: oncotarget-07-72733-s002.xlsx-Sheet1-Unnamed_2
Caption: Deep-sequencing of 538 cancer-relevant genes (**Table S1**)
Genes (79): CLDN18 COL1A1 COL2A1 CRKL CRLF2 CSF1R CSF3R CTCF CTNNA1 CTNNB1 CUL3 CUX1 CXCR4 CYLD CYP2C8 CYP2D6 CYP3A4 CYP3A5 DAXX DCC DDIT3 DDR2 DDX3X DICER1 DPYD DUSP2 DUSP4 DUSP6 DYNC1I1 EBF1 EDNRB EGFR EGR3 EIF1AX ELF3 EPCAM EPHA3 EPHA5 RHEB RHOA RHOT1 RICTOR RIT1 RNF43 ROS1 RPL22 RPL5 RPTOR RRAS RRAS2 RUNX1 RUNX1T1 SDHA SDHB SDHC SDHD SETBP1 SF3B1 SGK1 SH2B3 SHH SHOC2 SLITRK6 SMAD2 SMAD3 SMAD4 SMC1A SMC3 SMG7 SMO SNX31 SOCS1 SOS1 SOS2 SOX10 SOX17 SOX2 SOX9 SPEN

Column: oncotarget-07-72733-s002.xlsx-Sheet1-Unnamed_3
Caption: Deep-sequencing of 538 cancer-relevant genes (**Table S1**)
Genes (83): CCNQ EPHA6 EPHA7 EPHB1 EPHB4 EPHB6 EPPK1 ERBB2 ERBB3 ERBB4 ERCC2 ERCC6L ERG ESPL1 ESR1 ESR2 ETS1 ETV6 EWSR1 FANCA FANCC FANCD2 FANCE FANCF FANCG FANCL FBXO43 FBXW7 FGF10 FGF14 FGF19 FGF23 FGF3 FGF4 FGF6 FGFR1 FGFR2 FGFR3 FGFR4 FH FHIT FKBP9 SPOP SPRED1 SPRY1 SPRY2 SPRY4 SPTA1 SRC SRSF2 SS18 STAG1 STAG2 STAT3 STAT4 STAT5A STAT5B STAT6 STK11 SUFU TACC1 TAS2R60 TBX22 TBX3 TCF3 TCF4 TCF7L2 TCL1A TENT5C TERT TFE3 TFEB TGFBR2 TLR4 TMPRSS2 TNC TNFAIP3 TNFRSF14 TNKS TNKS2 TOP1 TP53 WHR1

Column: oncotarget-07-72733-s002.xlsx-Sheet1-Unnamed_4
Caption: Deep-sequencing of 538 cancer-relevant genes (**Table S1**)
Genes (77): ADGRA2 CCN6 FLCN FLT1 FLT3 FLT4 FOXA1 FOXA2 FOXL2 FOXO1 FOXO3 FOXP1 FOXP4 FSIP1 FUBP1 FUS FYN GAB2 GAK GATA1 GATA2 GATA3 GID4 GIGYF2 GIPC3 GLI1 GLI2 GNA11 GNA13 GNAQ GNAS GPSM1 GRIN2A GRM3 GSK3A GSK3B GSTP1 GTF2I GUCY1A2 H3-3A H3-5 HGF HIF1A TP63 TPMT TRAF7 TRPM1 TRPM3 TSC1 TSC2 TSHR TSHZ2 TSHZ3 TSPY1 UGT1A1 UGT1A7 USP6 USP7 USP9X VAT1L VEZF1 VHL WAPL WRN WT1 XPO1 XRCC2 XRCC3 XRCC5 XRCC6 YAP1 YWHAE ZFHX3 ZNF217 ZNF668 ZNF703 ZRSR2

Column: oncotarget-07-72733-s002.xlsx-Sheet1-Unnamed_5
Caption: Deep-sequencing of 538 cancer-relevant genes (**Table S1**)
Genes (36): CILK1 HLA-A HNF1A HOXA3 HOXB13 HRAS HSP90AA1 HSPA2 HSPA5 ID3 IDH1 IDH2 IGF1R IGF2R IKBKE IKZF1 IKZF2 IKZF3 IL36A IL7R INHBA INSR IRF4 IRS2 JAK1 JAK2 JAK3 JAZF1 JUN KDR KEAP1 KIT KLF4 KLHL6 KRAS LARS1

Column: oncotarget-07-72733-s002.xlsx-Sheet1-Unnamed_6
Caption: Deep-sequencing of 538 cancer-relevant genes (**Table S1**)
Genes (42): LEF1 LIFR LRP1B LRP6 LRRK2 LTK MAF MAFB MAP2K1 MAP2K2 MAP2K4 MAP3K1 MAP3K2 MAP3K5 MAP3K7 MAP3K9 MAPK1 MAPK8IP1 MCL1 MCTP1 MDM2 MDM4 MECOM MED12 MEF2B MET MGA MITF MLH1 MPL MRAS MRE11 MSH2 MSH6 MTOR MUTYH MYB MYBL1 MYC MYCL MYCN MYD88

Column: oncotarget-07-72733-s003.xlsx-Sheet1-Unnamed_3
Caption: (Figure 1). On average, patients harbored a median of only 1 mutation (range: 0-8) (**Table S2**)
Genes (166): ABL1 ADGRA2 ALK AMER1 ARID1A ARID1B ARID2 ARID5B ATF1 ATM B4GALT3 BCL11B BCOR BCORL1 BRCA2 CBL CCND1 CDH20 CHEK1 CIC CILK1 CLDN18 COL1A1 CREBBP CTNNB1 CWF19L1 CXCR4 CYP2D6 CYP3A5 DCAF15 DCC DDR2 DNMT3A DOT1L DPYD DYNC1I1 EDNRB EP300 EPHA6 EPHB1 EPPK1 ERBB2 ERBB3 ERCC2 ERG ESR2 ETV6 EWSR1 EZH2 FANCA FANCC FANCE FGF3 FGFR1 FGFR2 FGFR4 FKBP9 FLCN FLT1 FLT3 FLT4 FOXA2 GAB2 GAK GIPC3 GLI1 GLI2 GNAS GSK3A H1-2 HDAC9 HECW1 HLA-A HNF1A HSP90AA1 IDH2 IGF1R IL7R JAK1 JAK3 KAT6A KDR KLF4 KMT2A KMT2D KRAS LARS1 LEF1 LRP1B LRP6 LRRK2 MAP3K1 MCTP1 MED12 MET MLH1 MRAS MRE11 MSH6 MTOR MYC MYH9 NBN NCOR1 NFE2L3 NFKBIE NIPBL NOTCH1 NOTCH2 NRAS NSD2 OR5L1 PAX8 PIK3CG PKHD1 PLCH2 PMS2 POLD1 POLE POLQ PRKCA PTCH1 PTCH2 PTPN11 PTPRK PTPRT RARA RASA1 REL RELA RET ROS1 RRAS SDHA SETD2 SH2B3 SMAD2 SMARCA2 SMG7 SPEN SPRY4 STAT6 TACC1 TAF1 TCF3 TENT5C TET2 TLR4 TMPRSS2 TNC TNKS TOP1 TP53 TP63 TRPM1 TRPM3 TRRAP TSC2 U2AF1 UGT1A1 UGT1A3 USP9X WHR1 XPO1 ZFHX3 ZNF668
